Paper: PMC9094412
Source: Rummagene, which extracts columns of genes from supplementary tables. Genes are given as human symbols even where the study used another organism, and not in the table's order.

Column: Table_3.xlsx-Supplementary_Table_S3-Up-regulated_DEGs_in_the_Cl2_subgroup
Caption: Click here for additional data file
Genes (1568): AAAS, AAMP, AASS, AATF, ABCF1, ABCF2, ABL1, ACADVL, ACAP3, ACIN1, ACLY, ACTB, ACTG1, ACTL6A, ACTN2, ACTN4, ADAM9, ADGRB1, ADNP, ADPRS, ADRM1, AGRN, AHCY, AK2, AKAP17A, AKAP8, AKAP8L, AKIRIN1, AKIRIN2, AKR1B1, AKT2, ALCAM, ALDH18A1, ALKBH2, ALYREF, AMH, AMOTL2, ANAPC11, ANAPC2, ANKRD10, ANKRD13B, ANKZF1, ANO8, ANP32A, ANP32B, ANP32E, ANTKMT, ANXA5, AP3D1, APC2, APEX1, APH1A, APOL4, ARAF, ARC, ARF4, ARFGAP1, ARGLU1, ARHGAP33, ARHGDIA, ARHGEF1, ARHGEF10L, ARHGEF2, ARHGEF25, ARHGEF40, ARHGEF6, ARHGEF7, ARID1A, ARIH2, ARL4A, ARL6IP6, ARMCX2, ARMCX3, ARPC1A, ARRB2, ARVCF, ASAP3, ASCL1, ASF1B, ASIC1, ASIC3, ASIC4, ASNS, ASXL1, ATAD2, ATAD3A, ATAT1, ATF4, ATF6B, ATF7IP, ATG4B, ATP13A1, ATP5IF1, ATP5MF, ATP6V1G1, ATRAID, ATXN2L, AUP1, AURKB, B3GALT6, B4GALNT1, B4GALNT4, B4GALT2, B4GALT5, BAG6, BANF1, BAX, BAZ1B, BCAN, BCAR1, BCAS2, BCHE, BCL6, BEST3, BGN, BIRC5, BLMH, BLVRA, BOD1, BOP1, BPGM, BRAT1, BRD2, BRD4, BRD8, BRICD5, BTBD2, BTG1, BTG3, BUD13, BUD23, BUD31, BYSL, BZW2, C11orf96, C1QBP, C1QL1, C5orf15, C6orf62, CACNG4, CACNG7, CAD, CADM4, CALCOCO1, CALD1, CALR, CALU, CAPN2, CAPN5, CAPZA1, CAPZB, CARHSP1, CASP3, CASP9, CBFB, CBX1, CBX3, CBX5, CC2D1A, CCAR1, CCAR2, CCDC124, CCDC137, CCDC14, CCDC47, CCDC93, CCDC97, CCER2, CCNA2, CCNB1, CCNB2, CCND1, CCND2, CCNL1, CCNL2, CCT3, CCT5, CCT7, CCT8, CD151, CD276, CD2BP2, CDC16, CDC20, CDC25B, CDC34, CDC37, CDC42, CDC42SE1, CDC7, CDCA5, CDCA7, CDCA7L, CDCA8, CDH2, CDK1, CDK10, CDK11B, CDK2, CDK4, CDK5RAP3, CDK6, CDK9, CDKN1B, CDKN2C, CDV3, CEBPD, CEBPG, CENATAC, CENPB, CENPF, CENPH, CENPT, CENPU, CENPV, CENPX, CEP131, CFAP20, CFDP1, CFL1, CHAF1A, CHCHD3, CHD1L, CHD4, CHD7, CHERP, CHIC2, CHMP2A, CHPF2, CHTF18, CHTOP, CIAO2B, CIAPIN1, CIC, CIRBP, CITED1, CITED2, CIZ1, CKAP2, CKAP4, CKS2, CLASRP, CLDN15, CLIP2, CLK1, CLK2, CLPP, CMPK1, CMTM3, CNBP, CNN3, CNOT3, CNPPD1, CNPY4, CNTROB, COA4, COA5, COG4, COL11A1, COL16A1, COL20A1, COL28A1, COL4A1, COL4A2, COL5A2, COL6A1, COL9A3, COLGALT1, COPA, COPG1, COPG2, COPS6, COPZ1, COQ4, CORO1C, CPNE1, CPNE2, CPSF1, CPSF4, CPSF6, CPSF7, CPXM1, CRCP, CREB5, CREBZF, CRISPLD1, CRMP1, CRTC2, CSAD, CSDE1, CSE1L, CSK, CSNK1D, CSNK1E, CSNK1G2, CSPG4, CSRP2, CTBP1, CTCF, CTDNEP1, CTDSP2, CTNNA1, CTNND1, CTTN, CTTNBP2, CUEDC1, CUL1, CXXC1, CYTH2, CYTL1, CZIB, DAPK3, DAXX, DAZAP1, DBN1, DCAF12, DCAF15, DCAF16, DCAF7, DCAF8, DCTN2, DCX, DDAH2, DDIT3, DDIT4, DDOST, DDRGK1, DDX17, DDX23, DDX27, DDX39A, DDX39B, DDX3X, DDX41, DDX42, DDX49, DDX5, DDX56, DEK, DENND2A, DENR, DESI2, DGCR2, DGUOK, DHPS, DHX15, DHX16, DHX38, DHX40, DHX9, DKC1, DLL1, DLL3, DMAP1, DMPK, DMTF1, DNAJC8, DNMT1, DNTTIP1, DOT1L, DPH2, DPH7, DPM1, DPM2, DPY19L1, DPYSL4, DPYSL5, DSCAM, DSEL, DSN1, DST, DTX3, DTYMK, DUS1L, DUS3L, DUSP12, DUSP6, DUT, DVL1, DVL2, DVL3, DXO, DYNC2I2, DYNLT1, E2F1, E2F4, EBF4, ECH1, EFS, EFTUD2, EGFR, EHMT2, EIF2AK1, EIF2B1, EIF2B5, EIF2S3, EIF3B, EIF3D, EIF3G, EIF3I, EIF4A3, EIF4EBP1, EIF4G1, EIF4G3, EIF4H, EIF5A, EIF6, ELAVL1, ELN, ELOA, ELP1, ELP5, EMC10, EMD, EMILIN3, EML3, ENAH, ENOPH1, ENTR1, EPHB3, ERAL1, ERBB3, ERCC1, ERF, ERGIC3, ERH, ETV1, EVL, EWSR1, EXOSC10, EXOSC8, EZH2, F2R, FAAP100, FABP7, FAM110B, FAM193A, FAM193B, FAM20C, FAM32A, FAM3C, FAM50A, FANCG, FANCI, FARSA, FASTK, FASTKD4, FBL, FEN1, FERMT1, FIP1L1, FKBP10, FKBP3, FKBP9, FLII, FLNA, FLYWCH2, FNBP4, FOXG1, FOXM1, FRMD8, FSCN1, FSD1, FTSJ3, FUBP1, FUBP3, FUS, FUZ, FYN, FZD7, FZR1, GAA, GADD45A, GADD45G, GAL3ST4, GANAB, GAR1, GAS1, GATAD1, GATM, GCN1, GGCT, GGH, GGT7, GID8, GIGYF1, GLCCI1, GLE1, GMNN, GNAS, GNB2, GNG5, GNL2, GNL3, GOLGA8A, GOLPH3, GPAT4, GPBP1, GPC1, GPC2, GPR173, GPS1, GPSM1, GPX7, GRAMD1A, GRIA2, GRIA4, GRIK3, GRIK5, GSS, GSTA4, GSTK1, GSTM2, GTF3C5, GTF3C6, GTPBP2, GTPBP6, GUCD1, GUSB, H1-0, H1-10, H2AX, H2AZ1, H2AZ2, H3-3B, HARS2, HAUS1, HAUS5, HCFC1, HDAC1, HDAC3, HDAC6, HDGF, HDGFL2, HERPUD2, HES1, HES4, HEXD, HIBADH, HIF1A, HIF3A, HILPDA, HIP1, HIRIP3, HM13, HMG20B, HMGA1, HMGB1, HMGB2, HMGB3, HMGN1, HMGN2, HMGN3, HMGN4, HMGXB3, HNRNPA0, HNRNPA1, HNRNPA2B1, HNRNPA3, HNRNPAB, HNRNPC, HNRNPD, HNRNPDL, HNRNPF, HNRNPH1, HNRNPH3, HNRNPK, HNRNPL, HNRNPM, HNRNPR, HNRNPU, HNRNPUL1, HNRNPUL2, HP1BP3, HSD17B10, HSP90B1, HSPBP1, HSPD1, HSPE1, HTATSF1, ID3, ID4, IDH1, IDH3B, IDUA, IER2, IFI16, IFI44, IFNGR2, IFRD1, IFT20, IFT52, IGFBP2, IGFBP3, IGLON5, IGSF9B, IK, ILF2, ILF3, ING4, INPP5E, INPPL1, INSM1, INTS1, INTS11, INTS15, INTS3, IP6K2, IPO9, IRAK1, IRF2BP1, IRF2BP2, IRF2BPL, IRF3, IRX1, IST1, ITGB8, ITPA, IVNS1ABP, IWS1, JAG1, JPT1, JPT2, JTB, JUN, KANSL2, KARS1, KAT2A, KBTBD2, KCTD15, KCTD3, KCTD5, KDELR1, KDELR2, KDM1A, KDM4A, KDM5C, KEAP1, KHDC4, KHDRBS1, KHSRP, KIF11, KIF18B, KIF22, KIF2C, KIF4A, KIFC1, KIZ, KLF15, KLHDC8A, KLHL7, KMT2B, KMT2E, KPNA2, KPNB1, KPTN, KRCC1, KRI1, KRT10, LAMB2, LAMC1, LAMTOR5, LANCL2, LAPTM4B, LARS1, LAS1L, LBR, LDHA, LDLRAD3, LEMD2, LENG8, LEO1, LFNG, LHFPL6, LIG1, LIMA1, LMAN2, LMF2, LMNB1, LMNB2, LMO1, LONP1, LRFN4, LRP5, LRRC47, LRRC4B, LRRC59, LRWD1, LSM10, LSM14A, LSM14B, LSM2, LSM4, LSM5, LSM7, LTBP3, LTBP4, LUC7L, LUC7L2, LUC7L3, LYPLA2, LZTR1, MACROH2A1, MACROH2A2, MAD2L2, MAF1, MAGED1, MAGEF1, MAGOH, MAML2, MAN2C1, MANEAL, MANF, MAP4K5, MAPRE1, MARCHF8, MARCHF9, MARCKS, MARCKSL1, MAST2, MAT2A, MATCAP1, MAZ, MBD3, MBD6, MCAM, MCL1, MCM2, MCM3, MCM3AP, MCM4, MCM5, MCM6, MCM7, MCRS1, MDFI, MDH2, MDK, MDM4, MEA1, MED16, MED24, MELK, MEN1, MEOX2, MEPCE, MEST, METTL1, METTL17, METTL3, MEX3A, MEX3D, MFF, MGME1, MICAL1, MIDN, MIF, MIIP, MKI67, MKRN1, MLEC, MLH1, MLLT1, MMP14, MMP16, MMP2, MMP9, MOGS, MOSPD3, MOV10, MPDU1, MPZL1, MRC2, MRFAP1, MRFAP1L1, MRM2, MRPL18, MRPL20, MRPL32, MRPL47, MRPL9, MRPS21, MRPS26, MRPS34, MRTO4, MSI1, MSL1, MSTN, MT-ATP8, MTA1, MTA2, MTCL2, MTERF3, MTHFD2, MTSS1, MXD4, MYBBP1A, MYBL2, MYC, MYCN, MYDGF, MYO9B, MYT1, NAA20, NAA40, NAB1, NABP2, NADK, NAP1L4, NARF, NASP, NAT14, NAT9, NCAPD2, NCAPH, NCAPH2, NCBP2, NCLN, NCOA5, NCOR2, NCSTN, NDOR1, NDUFS2, NELFA, NELFB, NELFCD, NELFE, NES, NEU4, NFIA, NFIB, NFIL3, NFIX, NFKBIB, NHP2, NID1, NIFK, NKAIN4, NKIRAS2, NKTR, NKX2-2, NLGN2, NME1, NME2, NME4, NOC2L, NOL11, NONO, NOP14, NOP2, NOP53, NOP56, NOP58, NOTCH1, NOVA1, NPM1, NPM3, NPNT, NR2C2AP, NRAS, NRBP1, NRBP2, NRDC, NRM, NSUN2, NT5C, NT5C3B, NT5DC2, NTN1, NUBP2, NUCLEOLIN, NUDC, NUDT1, NUDT11, NUMA1, NUP188, NUP205, NUP42, NUP62, NUP85, NUSAP1, NXF1, NXT1, OBSL1, ODC1, ODF2, OFD1, OGFR, OGT, OLIG1, OLIG2, ORMDL1, OS9, OSGEP, OSTC, P3H4, P4HB, PA2G4, PABPC1L, PABPC4, PABPN1, PACSIN2, PAF1, PAFAH1B3, PAGR1, PAICS, PAIP1, PAK1IP1, PAN2, PARK7, PARL, PATZ1, PAXBP1, PBK, PBX2, PCBP2, PCBP4, PCDH15, PCED1A, PCGF2, PCGF3, PCIF1, PCMTD2, PCNA, PCNP, PDAP1, PDCD5, PDCD6IP, PDGFA, PDGFRA, PDIA3, PDIA4, PDIA6, PDPN, PER1, PES1, PEX6, PFDN2, PFDN6, PFN1, PGD, PHB2, PHC2, PHF1, PHF19, PHF2, PHF5A, PHLDA1, PHRF1, PIDD1, PIH1D1, PIMREG, PKN1, PLAAT1, PLAT, PLCG1, PLEKHG2, PLK1, PLOD1, PLOD3, PLP2, PLVAP, PLXNA3, PLXNB1, PLXNB2, PLXNB3, PMPCB, PNISR, PNN, PNRC1, PNRC2, POFUT1, POGZ, POLD1, POLD2, POLDIP2, POLDIP3, POLE3, POLR2A, POLR2B, POLR2G, POLR2H, POLR2J, POLRMT, POMGNT1, POMT1, POP7, POU3F2, POU3F3, PPARD, PPDPF, PPIA, PPIB, PPIH, PPIL1, PPM1G, PPP1CA, PPP1CB, PPP1CC, PPP1R10, PPP1R14B, PPP1R18, PPP1R35, PPP1R8, PPP4C, PPP5C, PPP6R2, PQBP1, PRC1, PRCC, PRDX4, PRKCSH, PRKDC, PRKRIP1, PRMT1, PRP4K, PRPF3, PRPF31, PRPF38A, PRPF38B, PRPF39, PRPF6, PRR14, PRRC2A, PRRX1, PRTFDC1, PSMA3, PSMA7, PSMB2, PSMB4, PSMB7, PSMC2, PSMC4, PSMC5, PSMD2, PSMD3, PSMD8, PSME2, PSMG3, PSPC1, PSPH, PSRC1, PTBP1, PTGES3, PTGFRN, PTMA, PTMS, PTN, PTOV1, PTP4A3, PTPN12, PTPRS, PTPRZ1, PTTG1, PXDC1, PXDN, PYCR1, QTRT1, R3HDM4, RAB11B, RAB11FIP3, RABAC1, RAC1, RAC3, RACGAP1, RAD21, RAD23A, RAD23B, RAD51AP1, RAF1, RALA, RALGDS, RALY, RAN, RANBP1, RARA, RASSF4, RAVER1, RBBP4, RBBP7, RBCK1, RBM10, RBM14, RBM15B, RBM22, RBM25, RBM3, RBM38, RBM39, RBM42, RBM5, RBM6, RBM8A, RBMX, RBPJ, RCC1, RCC1L, RCC2, RCOR2, RDX, REC8, RECQL4, REPIN1, REXO4, RFC2, RFC4, RFNG, RFTN2, RGL2, RGS1, RGS11, RGS16, RHEB, RHNO1, RHOT2, RHPN1, RIMKLB, RING1, RNASEH2A, RNASEH2C, RND3, RNF10, RNF114, RNF122, RNF146, RNF167, RNF40, RNPEP, RNPS1, ROMO1, RPA1, RPA2, RPAIN, RPF1, RPL11, RPL17, RPL22, RPL28, RPL5, RPN1, RPN2, RPRM, RPS11, RPS15, RPS16, RPS19, RPS2, RPS5, RPS8, RRM1, RRM2, RRP9, RSAD1, RSL24D1, RSRP1, RTKN, RTP5, RUVBL2, RXRB, SAE1, SAFB, SAFB2, SALL1, SALL3, SAMD1, SAP30, SAP30BP, SART1, SBK1, SCAF1, SCAND1, SCN3A, SCNM1, SCNN1D, SCRIB, SDF4, SEC61A1, SEC61B, SEC61G, SELENOF, SELENOH, SELENOO, SEMA5B, SEMA6A, SEPHS1, SEPTIN7, SEPTIN9, SERBP1, SERPINH1, SET, SETD5, SF1, SF3A2, SF3A3, SF3B1, SF3B2, SF3B3, SF3B4, SF3B6, SFPQ, SFRP4, SGCB, SGCE, SGSM3, SGTA, SH2B1, SH3GL1, SH3GLB1, SHARPIN, SHC2, SHD, SKA2, SKI, SLBP, SLC16A1, SLC25A1, SLC25A29, SLC25A39, SLC2A4RG, SLC35A4, SLC35B2, SLC38A10, SLC39A1, SLC39A6, SLC39A7, SLC4A2, SLC52A2, SLC75A1, SMARCA4, SMARCA5, SMARCB1, SMARCC1, SMARCC2, SMARCD1, SMARCD3, SMC1A, SMC3, SMG5, SMIM30, SMO, SMOC1, SMS, SNAPIN, SNRNP200, SNRNP40, SNRNP70, SNRPA, SNRPB, SNRPB2, SNRPC, SNRPD2, SNRPD3, SNRPE, SNRPF, SNRPG, SNW1, SNX22, SNX4, SNX7, SON, SORBS3, SOX11, SOX12, SOX13, SOX2, SOX21, SOX4, SOX8, SOX9, SPAG5, SPAG9, SPC24, SPEN, SPINDOC, SPOUT1, SPPL2B, SPRY2, SPRY4, SPTSSA, SRM, SRP14, SRP72, SRRM1, SRRM2, SRRT, SRSF1, SRSF10, SRSF11, SRSF2, SRSF3, SRSF4, SRSF5, SRSF6, SRSF7, SRSF9, SS18, SSB, SSBP4, SSR2, SSRP1, STAB1, STAG2, STAT2, STAT5B, STIP1, STK36, STK38, STMP1, STOML2, STRN4, STX10, STX16, SUB1, SUGP2, SUMO2, SUN1, SUPT16H, SUPT5H, SYF2, SYMPK, SYNCRIP, SZRD1, TACC3, TAF11, TAF13, TAF15, TAF1C, TAF7, TAP1, TARBP1, TARDBP, TAX1BP1, TBC1D17, TBCA, TBCB, TBKBP1, TCEA2, TCEAL4, TCEAL9, TCERG1, TCF12, TCF19, TCF3, TCF7L1, TCIM, TCP1, TELO2, TEX261, TFDP1, TGFB1, THBS3, THOC6, THRAP3, THYN1, TIA1, TIMELESS, TIMM13, TIMM44, TIMM50, TK1, TLE1, TLE2, TLN1, TMED2, TMED4, TMED9, TMEM100, TMEM106C, TMEM128, TMEM129, TMEM145, TMEM147, TMEM158, TMEM167A, TMEM175, TMEM230, TMEM248, TMEM255A, TMEM259, TMPO, TMSB15A, TMSB4X, TMUB1, TMUB2, TMX1, TNC, TNFRSF21, TNIP2, TNPO3, TNRC18, TOMM40, TOP1, TOP2A, TOP2B, TP53, TP53INP1, TPD52L2, TPM2, TPM4, TPP2, TPR, TPST1, TPX2, TRA2A, TRA2B, TRABD, TRAF4, TRAF7, TRAFD1, TRAM1, TRIAP1, TRIB2, TRIM24, TRIM26, TRIM28, TRIM65, TRIM9, TRIO, TRIR, TRIT1, TRMT1, TRMT112, TRO, TRPC4AP, TSC2, TSEN15, TSEN34, TSEN54, TSPAN12, TSPAN13, TSPAN31, TTYH3, TUBA1A, TUBB, TUBB2B, TUBB6, TUBG1, TUBGCP6, TUFM, TUG1, TULP3, TXLNA, TXNDC12, TYK2, TYMS, U2AF2, U2SURP, UBA1, UBA2, UBALD2, UBAP2L, UBE2C, UBE2D2, UBE2E1, UBE2E3, UBE2G2, UBE2H, UBE2J2, UBE2M, UBE2S, UBE2T, UBTD2, UBTF, UBXN4, UCKL1, UHRF1, ULK3, UNG, UNK, UPF3A, UPF3B, UQCRH, URI1, UROD, USF1, USF2, USP1, USP21, UTP18, UXT, VANGL2, VARS1, VARS2, VASH1, VAT1, VAV2, VBP1, VCAN, VEGFA, VEZF1, VHL, VIPR2, VMA21, VPS16, VPS28, VPS37B, VPS37D, WBP1, WDR18, WDR45B, WDR46, WDR5, WDR6, WDR83OS, WIZ, WSB1, WSCD1, WTAP, XAB2, XPO1, XPO6, XRCC1, XRCC5, XRCC6, XRN2, YBX1, YES1, YIPF3, YJU2, YJU2B, YKT6, YTHDC1, YTHDF1, YTHDF2, ZBED1, ZBTB12, ZBTB17, ZC3H11A, ZC3H4, ZDHHC8, ZEB1, ZFAND3, ZFP36L2, ZHX2, ZKSCAN1, ZMAT1, ZMIZ2, ZMYND19, ZNF146, ZNF211, ZNF212, ZNF22, ZNF266, ZNF282, ZNF3, ZNF300, ZNF302, ZNF316, ZNF362, ZNF404, ZNF428, ZNF512B, ZNF513, ZNF580, ZNF598, ZNF608, ZNF629, ZNF655, ZNF664, ZNF692, ZNF711, ZNF768, ZNF83, ZNF853, ZRANB2, ZSWIM8, ZWINT, ZYX
